Paper: PMC7648410
Gene lists read by software from the paper's tables and supplementary files (Rummagene). Names were converted to human gene symbols, whatever the organism studied; row order is not kept.

Column: medscimonit-26-e926395.nxml--Name
Caption: ULBP1–3, and β-actin (ACTB; loading control) genes; and RPL19, MMP1–2, MMP9, and ACTB, respectively (**Table 1**)  List of primer used in multiplex RT-PCRMICAAnti-senseMICBULBP1ULBP2ULBP3MMP1MMP2MMP9RPL19ACTB
Genes (10): ACTB, MICA, MICB, MMP1, MMP2, MMP9, RPL19, ULBP1, ULBP2, ULBP3
